Paper: PMC3806071
Source: Rummagene, which extracts columns of genes from supplementary tables. Genes are given as human symbols even where the study used another organism, and not in the table's order.

Column: v1.xml-Table_1-Gene
Genes (5): BSND CASR CLCNKB CLDN16 SLC12A1
